Source: Rummagene, which extracts columns of genes from supplementary tables. Genes are given as human symbols even where the study used another organism, and not in the table's order.

Genes (1551): ABCG2, ABL1, ACAN, ACD, ACHE, ACKR3, ACLY, ACSL4, ACTA2, ACTB, ACTC1, ADA, ADAM10, ADAR, ADCY1, ADCY8, ADGRB1, ADGRE1, ADIPOQ, ADM, ADORA1, ADORA2A, AEBP2, AFF1, AICDA, AIFM1, AIM2, AIMP1, AKT1, AKT1S1, AKT2, AKT3, ALB, ALDH1A1, ALDH2, ALK, ALOX5, ALPI, ALPL, ANAPC2, ANG, ANGPT1, ANGPT2, ANGPTL4, ANPEP, APAF1, APBB1, APC, APCS, APEX1, APEX2, APOBEC3G, APOE, APP, AQP1, AQP2, ARC, ARID1A, ARID1B, ARNT, ARTN, ASB13, ASB2, ASCL1, ASCL2, ASH2L, ASPA, ASPRV1, ASXL1, ASXL2, ASXL3, ATF3, ATG5, ATM, ATP23, ATP5F1A, ATP5F1C, ATR, ATXN3, AURKA, AURKB, AXIN1, AZI2, B2M, BAALC, BAD, BAG1, BAG3, BAK1, BANF1, BAP1, BAX, BBC3, BCCIP, BCL10, BCL11B, BCL2, BCL2A1, BCL2L1, BCL2L10, BCL2L11, BCL2L2, BCL6, BCR, BDNF, BFAR, BGLAP, BID, BIK, BIRC2, BIRC3, BIRC5, BIRC6, BLM, BLNK, BMI1, BMP1, BMP2, BMP3, BMP4, BMP6, BMP7, BMP8B, BMPR1B, BNIP2, BNIP3, BNIP3L, BPI, BRAF, BRCA1, BRCA2, BRIP1, BRMS1, BST2, BTG2, BTG3, BTK, BTRC, C1QA, C1S, C3, C3AR1, C5, C5AR1, CA9, CACNA1F, CADM1, CALCR, CAMK2A, CAMK2G, CAMP, CARD18, CARD6, CARD9, CASP1, CASP10, CASP14, CASP2, CASP3, CASP4, CASP5, CASP6, CASP7, CASP8, CASP9, CAV3, CBX1, CBX2, CBX3, CBX4, CBX5, CBX7, CBX8, CCDC8, CCL1, CCL11, CCL13, CCL15, CCL16, CCL17, CCL18, CCL19, CCL2, CCL20, CCL21, CCL22, CCL23, CCL24, CCL26, CCL3, CCL4, CCL5, CCL7, CCL8, CCN2, CCNA2, CCNB1, CCNB2, CCNC, CCND1, CCND2, CCND3, CCNE1, CCNF, CCNG1, CCNG2, CCNH, CCNO, CCNT1, CCR1, CCR2, CCR3, CCR4, CCR5, CCR6, CCR7, CCR8, CD14, CD1D, CD2, CD207, CD209, CD22, CD247, CD27, CD274, CD276, CD28, CD34, CD36, CD3D, CD3E, CD3G, CD4, CD40, CD40LG, CD44, CD47, CD5, CD69, CD7, CD70, CD74, CD79A, CD80, CD81, CD82, CD83, CD86, CD8A, CD8B, CD9, CDC16, CDC20, CDC25A, CDC25C, CDC34, CDC42, CDC42EP1, CDC42EP3, CDC6, CDH1, CDH11, CDH13, CDH2, CDH5, CDH6, CDK1, CDK2, CDK4, CDK5R1, CDK5RAP1, CDK5RAP2, CDK6, CDK7, CDK8, CDK9, CDKN1A, CDKN1B, CDKN1C, CDKN2A, CDKN2B, CDKN2C, CDKN3, CEBPB, CEBPD, CFLAR, CHAT, CHD1, CHD4, CHD7, CHEK1, CHEK2, CHIA, CHRM2, CHST11, CHUK, CIDEA, CIDEB, CIITA, CKS1B, CKS2, CLEC6A, CLEC7A, CNMD, CNOT3, CNR1, CNTF, COL10A1, COL18A1, COL1A1, COL2A1, COL4A2, COL4A3, COL9A1, COLEC12, COMP, COPS6, COX5A, CPA1, CPT2, CR2, CRADD, CREB1, CREBBP, CREM, CRIPTO, CRP, CSF1, CSF2, CSF3, CSNK2A1, CST7, CTBP1, CTBP2, CTLA4, CTNNA1, CTNNB1, CTSA, CTSB, CTSG, CTSK, CTSL, CTSS, CUL1, CUL2, CUL3, CX3CL1, CX3CR1, CXCL1, CXCL10, CXCL11, CXCL12, CXCL13, CXCL16, CXCL2, CXCL3, CXCL5, CXCL6, CXCL8, CXCL9, CXCR1, CXCR2, CXCR3, CXCR4, CXCR5, CXXC1, CYCS, CYLD, CYP1B1, CYP27B1, DAPK1, DCLRE1B, DCLRE1C, DCX, DDB1, DDB2, DDIT3, DDX3X, DENR, DES, DFFA, DGAT2, DHH, DHX58, DIABLO, DKC1, DKK1, DKK2, DKK3, DLC1, DLG4, DLL1, DLL3, DLL4, DMBT1, DMC1, DNMT1, DNMT3A, DNMT3B, DNMT3L, DNTT, DPP4, DPPA2, DPPA3, DPPA4, DPPA5, DRD2, DSP, DTX1, DTX2, DVL1, DVL3, E2F1, E2F3, E2F4, E2F6, EBI3, EDC4, EDN1, EDNRA, EED, EFNA1, EFNB1, EFNB2, EGF, EGFR, EGR1, EGR2, EGR3, EGR4, EI24, EIF2AK2, EIF4B, EIF4E, EIF4EBP1, EIF4G1, ELANE, ELK1, EME1, EN2, ENG, EOMES, EP300, EPC1, EPC2, EPHA1, EPHA4, EPHB2, EPHB3, EPHB4, EPO, ERBB2, ERBB3, ERCC1, ERCC2, ERCC3, ERCC4, ERCC5, ERCC6, ERCC8, ESR1, ESRRB, ESX1, ETS1, ETS2, ETV2, ETV4, EWSR1, EXO1, EZH1, EZH2, EZR, F2RL1, F3, F8, FABP4, FADD, FAS, FASLG, FAT1, FCAR, FCER2, FCGR1A, FCGR2A, FCGR3A, FCN1, FEN1, FGF1, FGF2, FGF3, FGF4, FGF5, FGFR1, FGFR3, FGFR4, FGR, FHIT, FKBP1A, FLII, FLNA, FLT1, FLT3LG, FLT4, FN1, FOS, FOSL1, FOXA2, FOXC2, FOXD3, FOXO1, FOXO3, FOXP3, FRAT1, FXYD5, FZD1, G0S2, G6PC1, G6PD, GABRA5, GAD1, GADD45A, GADD45G, GALC, GAPDH, GAR1, GAS2L3, GAS6, GATA1, GATA2, GATA3, GATA4, GATA6, GCG, GDF2, GDF3, GDNF, GFAP, GFI1, GHRL, GJA1, GJB1, GJB2, GML, GNAI1, GNAI2, GNRH1, GPD2, GPI, GPX1, GRB10, GRB2, GRIA1, GRIA2, GRIA3, GRIA4, GRIN1, GRIN2A, GRIN2B, GRIN2C, GRIN2D, GRIP1, GRM1, GRM2, GRM3, GRM4, GRM5, GRM7, GRM8, GSC, GSK3B, GSTP1, GTSE1, GUSB, HAND1, HAT1, HAVCR2, HCK, HDAC1, HDAC2, HDAC4, HES1, HEXB, HEY1, HEY2, HEYL, HGF, HIC1, HIF1A, HK2, HLA-A, HLA-DRB1, HLA-E, HLTF, HMGA1, HMGN2, HMOX1, HNF4A, HNRNPA2B1, HNRNPD, HOMER1, HOPX, HOXA10, HOXA3, HOXA5, HPRT1, HPSE, HRAS, HRK, HS3ST1, HS6ST2, HSP90AA1, HSP90AB1, HSP90B1, HSPA1L, HSPA9, HSPB1, HTATIP2, HTATSF1, HTT, HUS1, IBSP, ICAM1, ICOS, ICOSLG, ID1, ID2, ID4, IFIH1, IFNA1, IFNA2, IFNAR1, IFNB1, IFNG, IFNGR1, IGF1, IGF1R, IGF2R, IGFBP1, IGFBP3, IGFBP5, IGFBP7, IGSF6, IKBKB, IKBKG, IKZF2, IKZF3, IL10, IL10RA, IL10RB, IL11, IL12A, IL12B, IL12RB1, IL12RB2, IL13, IL13RA1, IL15, IL16, IL17A, IL17C, IL17D, IL17F, IL17RA, IL17RB, IL17RC, IL17RE, IL18, IL18R1, IL18RAP, IL1A, IL1B, IL1R1, IL1R2, IL1RAP, IL1RN, IL2, IL21, IL22, IL23A, IL23R, IL24, IL25, IL27, IL27RA, IL2RA, IL3, IL33, IL33R, IL4, IL4R, IL5, IL5RA, IL6, IL6R, IL6ST, IL7, IL7R, IL9, IL9R, ILK, INHBA, INO80, INO80B, INO80C, INO80D, INS, IRAG2, IRAK1, IRAK3, IRAK4, IRF1, IRF2, IRF3, IRF4, IRF5, IRF7, IRF8, IRS1, IRS4, IRX3, ISG15, ISG20, ISL1, ITGA7, ITGAM, ITGAV, ITGB1, ITGB2, ITGB3, ITGB4, ITPKB, JAG1, JAK1, JAK2, JARID2, JUN, JUNB, JUND, KAT2A, KAT2B, KAT5, KAT7, KAT8, KCNA1, KDM2B, KDM5D, KDR, KIF17, KIF2C, KISS1, KISS1R, KIT, KITLG, KLF10, KLF4, KLRD1, KMT2A, KMT2C, KMT2E, KNG1, KNTC1, KPNA2, KRAS, KRIT1, KRT1, KRT10, KRT14, KRT15, KRT19, L3MBTL2, LAG3, LARP7, LAT, LBP, LCK, LCN2, LDHA, LDOC1, LEP, LIF, LIG1, LIG3, LIG4, LIN28A, LMO1, LMO2, LOX, LPL, LRP1B, LRRC32, LTA, LTB, LTBR, LTF, LY96, LYL1, LYN, LYVE1, LYZ, MAD2L1, MAD2L2, MAF, MAFA, MAFB, MAG, MAL, MALT1, MAP2, MAP2K1, MAP2K3, MAP2K4, MAP3K1, MAP3K5, MAP3K7, MAPK1, MAPK11, MAPK12, MAPK13, MAPK14, MAPK3, MAPK8, MAPK9, MAVS, MBL2, MBP, MBTD1, MCAM, MCL1, MCM2, MCM3, MCM4, MCM5, MDK, MDM2, MDM4, MEF2C, MEFV, MEIS1, MEIS2, MEN1, MERTK, MESP1, MET, METAP2, MGAT5, MGLL, MGMT, MICB, MIF, MIOX, MIXL1, MKI67, MLH1, MLH3, MME, MMP10, MMP11, MMP13, MMP14, MMP2, MMP3, MMP7, MMP9, MMS19, MN1, MNAT1, MOAP1, MOS, MOV10, MPG, MPO, MRC1, MRE11, MS4A1, MSH2, MSH3, MSH4, MSH5, MSH6, MSTN, MSX1, MTA1, MTCP1, MTF2, MTOR, MTSS1, MUS81, MUTYH, MX1, MYB, MYBL1, MYBL2, MYC, MYCL, MYCN, MYD88, MYH1, MYH11, MYH6, MYH7, MYO5B, MYOD1, MZF1, NAIP, NAMPT, NANOG, NBN, NCAM1, NCK1, NDN, NDP, NEFH, NEIL1, NEIL2, NEIL3, NES, NEUROD1, NEUROG1, NEUROG2, NF1, NF2, NFATC1, NFATC2, NFKB1, NFKBIA, NFKBIB, NGF, NGFR, NHP2, NID2, NKX2-5, NLRC4, NLRC5, NLRP1, NLRP12, NLRP3, NLRP4, NLRP5, NLRP6, NLRP9, NLRX1, NME1, NME4, NOD1, NOD2, NODAL, NOG, NOL3, NONO, NOP10, NOS1, NOS2, NOS3, NOTCH1, NOTCH2, NOTCH4, NPHS2, NPM1, NPPA, NPTX1, NPTX2, NR0B1, NR2E3, NR2F1, NR2F2, NR3C1, NR4A1, NR4A3, NR5A2, NR6A1, NRAS, NRCAM, NRG1, NRP1, NRP2, NT5E, NTF3, NTF4, NTHL1, NTN1, NTRK2, NUCLEOLIN, NUMB, OAS1, OAS2, OAS3, OCLN, OGG1, OLIG2, OSM, OTX2, P2RX7, PABPC1, PAF1, PAFAH1B1, PAG1, PAK1, PANX1, PARD3, PARD6A, PARP1, PARP2, PARP3, PAX3, PAX5, PAX6, PAX8, PBRM1, PCDH8, PCGF1, PCGF2, PCGF5, PCMTD2, PCNA, PDE6B, PDGFA, PDGFRA, PDK1, PDK2, PDLIM7, PDPK1, PDX1, PEA15, PECAM1, PEG10, PEG3, PERP, PF4, PFKL, PGBD1, PGF, PGK1, PHC1, PHC2, PHC3, PHF1, PHF19, PHGDH, PICK1, PIDD1, PIF1, PIK3C2A, PIK3CA, PIK3CG, PIK3R1, PIK3R2, PIM1, PIN1, PINX1, PKD2, PLAT, PLAU, PLAUR, PLCG1, PLCG2, PLG, PLK1, PLP1, PMEL, PML, PMP22, PMS1, PMS2, PNKP, PNMA1, PNMA2, PNMA3, PNMA5, PNMA6A, PNMA8A, PNN, POLB, POLD3, POLL, POT1, POU2F2, POU3F3, POU3F4, POU4F1, POU4F2, POU5F1, PPARD, PPARG, PPBP, PPIA, PPIH, PPM1D, PPP1CA, PPP1CC, PPP1R14A, PPP1R15A, PPP1R8, PPP2CA, PPP2R1A, PPP2R1B, PPP3CA, PPY, PRC1, PRDM14, PRDX1, PRKCA, PRKCB, PRKCG, PRKCH, PRKCZ, PRKDC, PRKG1, PRKG2, PROK2, PROX1, PRRX1, PRTN3, PSTPIP1, PTCRA, PTEN, PTGDR2, PTGES3, PTGS1, PTGS2, PTK2, PTK2B, PTN, PTPN11, PTPN6, PTPRA, PTPRC, PTTG1, PTX3, PURA, PYCARD, PYDC1, RAB3A, RAC1, RAC2, RAD1, RAD17, RAD18, RAD21, RAD23A, RAD23B, RAD50, RAD51, RAD51B, RAD51C, RAD51D, RAD52, RAD54L, RAD9A, RAF1, RAG1, RANGAP1, RAP1A, RAPGEF1, RARA, RARB, RASA1, RASD1, RASSF1, RB1, RBBP4, RBBP5, RBBP7, RBBP8, RBL1, RBL2, RBP1, RBP2, RCVRN, REL, RELA, RELB, RELN, RET, RFC1, RGS12, RGS2, RHEB, RHOA, RIF1, RIGI, RING1, RIPK1, RIPK2, RIPOR1, RLBP1, RNASEL, RNF2, ROBO1, RORA, RORB, RORC, ROS1, RPA1, RPA3, RPLP0, RPRM, RPS6KA1, RPS6KB1, RPSA, RTEL1, RTL1, RTL10, RTL3, RTL4, RTL5, RTL6, RTL8A, RTL8B, RTL8C, RTL9, RTN4, RUNX1, RUNX2, RUNX3, RYBP, S100A4, S100A6, S100B, S1PR1, SALL1, SALL4, SARAF, SART1, SATB1, SCAND1, SCARF1, SCMH1, SCML2, SCN1A, SELE, SELL, SERPINA1, SERPINB2, SERPINB5, SERPINC1, SERPINE1, SERPINF1, SERTAD1, SESN2, SET, SFRP2, SFRP4, SFRP5, SFTPB, SFTPC, SFTPD, SH3PXD2A, SHC1, SHH, SIAH1, SIGMAR1, SIRT1, SIRT2, SIRT6, SKP2, SLC11A1, SLC17A6, SLC17A7, SLC19A1, SLC2A1, SLC2A2, SLC30A4, SLC32A1, SLC34A2, SLIT2, SLK, SLPI, SLX4, SMAD1, SMAD2, SMAD3, SMAD4, SMARCA1, SMARCA2, SMARCA4, SMARCA5, SMARCB1, SMARCC1, SMARCC2, SMG6, SMO, SMOC2, SMTN, SMUG1, SNAI1, SNAI2, SNAI3, SOCS1, SOCS3, SOCS5, SOD1, SOS1, SOX1, SOX10, SOX15, SOX17, SOX2, SOX3, SOX7, SOX8, SP1, SPHK1, SPI1, SPP1, SRC, SRF, SSB, SST, SSTR2, ST3GAL5, STAT1, STAT3, STAT4, STAT5A, STAT5B, STAT6, STK11, STMN1, STN1, SUGT1, SUN1, SYK, SYNPO, TAB1, TAB2, TACSTD2, TADA3, TAGLN, TAL1, TAT, TBK1, TBX2, TBX21, TBX3, TBXT, TCF20, TCF3, TCF7, TCL1A, TDG, TEK, TENM1, TEP1, TERF1, TERF2, TERF2IP, TERT, TFCP2, TFDP1, TFDP2, TFRC, TGFA, TGFB1, TGFB2, TGFB3, TGFBR1, TGIF1, TH, THAP11, THBD, THBS1, THBS2, THPO, THY1, TICAM1, TICAM2, TIE1, TIMP1, TIMP2, TIMP3, TIMP4, TINF2, TIRAP, TKFC, TLR1, TLR2, TLR3, TLR4, TLR5, TLR6, TLR7, TLR8, TLR9, TLX1, TLX3, TNF, TNFRSF10A, TNFRSF10B, TNFRSF10D, TNFRSF11B, TNFRSF19, TNFRSF1A, TNFRSF1B, TNFRSF21, TNFRSF25, TNFRSF8, TNFRSF9, TNFSF10, TNFSF11, TNFSF13, TNFSF13B, TNFSF14, TNFSF4, TNFSF8, TNKS, TNKS2, TNR, TOLLIP, TOP1, TOP3A, TOP3B, TOX, TP53, TP53AIP1, TP53BP1, TP53BP2, TP53INP1, TP63, TP73, TPP1, TRADD, TRAF2, TRAF3, TRAF6, TREX1, TRIM10, TRIM11, TRIM15, TRIM22, TRIM24, TRIM25, TRIM27, TRIM28, TRIM33, TRIM5, TRPM1, TRPM3, TSC1, TSC2, TSG101, TSHR, TSHZ1, TTC9, TUBB3, TXNIP, TYK2, TYMP, TYR, TYRP1, UCP1, UMOD, UNG, UQCRFS1, USP11, USP3, USP7, UTF1, UTS2, VAV1, VCAM1, VEGFA, VEGFB, VEGFC, VEGFD, VGLL4, VHL, VPS4A, VSNL1, WASL, WDR5, WEE1, WIF1, WNT1, WNT5A, WRAP53, WT1, WWOX, XAB2, XCL1, XIAP, XPA, XPC, XPO1, XRCC1, XRCC2, XRCC3, XRCC4, XRCC5, XRCC6, YAF2, YWHAH, YWHAQ, YY1, YY1AP1, YY2, ZBP1, ZBTB16, ZBTB7B, ZCCHC12, ZFP42, ZFX, ZHX2, ZKSCAN1, ZKSCAN2, ZKSCAN3, ZKSCAN4, ZKSCAN5, ZKSCAN7, ZKSCAN8, ZNF165, ZNF174, ZNF18, ZNF197, ZNF202, ZNF213, ZNF215, ZNF232, ZNF24, ZNF263, ZNF274, ZNF287, ZNF394, ZNF396, ZNF397, ZNF444, ZNF445, ZNF446, ZNF449, ZNF483, ZNF496, ZNF500, ZNF75D, ZSCAN1, ZSCAN10, ZSCAN12, ZSCAN16, ZSCAN18, ZSCAN2, ZSCAN20, ZSCAN21, ZSCAN22, ZSCAN23, ZSCAN25, ZSCAN29, ZSCAN30, ZSCAN32, ZSCAN4, ZSCAN5A, ZSCAN5B, ZSCAN9
Column: 12864_2017_3669_MOESM4_ESM.xls-Plan1-Name
Caption: of 29,859 and 169,821 HERV prototypes and HERVs Dfam were collected and stored in HERVgDB**4**  List of the 1559 genes used for the PEHM hybridization model evaluation. For each gene, abbreviated name, full name, alias and accession number are provided. As indicated in the paper, each of these genes is targeted by three probesets, two derived from Affymetrix arrays U133 (GeneChip Human Genome U133 Plus 2.0 Array), HTA (GeneChip Human Transcriptome Array 2.0) and one designed using our probes and probesets selection procedure. (XLS 119 kb)

Paper: PMC5385096
